Paper: PMC12463065
Gene lists read by software from the paper's tables and supplementary files (Rummagene). Names were converted to human gene symbols, whatever the organism studied; row order is not kept.

Column: ADVS-12-e15943-s003.docx-1-Gene
Genes (52): ATP10D, NLGN1, KCNS2, LUC7L, SOCS6, NYAP2, CAMK2G, TMEM116, CXADR, LAMA5, GRM3, EP300, TTC31, CHPF, PLEKHG2, JAZF1, GPRASP1, CSMD3, SUGP2, LARS1, ENOX2, PCLO, MUC3A, PAPPA2, GRIP2, DNAAF4, VGF, ANKRD44, EPHA6, F8, TMPRSS6, SHROOM2, RELN, NPAP1, MUC17, KLHL4, AUH, VIPR2, UPF2, UGT2A1, ATP6V0A2, ATP7A, MUC12, SVOPL, PCNT, KCNV2, CKAP5, CASQ1, KRTAP10-10, ABCA13, SPEG, STON1

Column: ADVS-12-e15943-s003.docx-4-Gene
Genes (5): CSMD3, PAPPA2, RELN, PCLO, MUC17

Column: ADVS-12-e15943-s003.docx-6-Gene
Genes (58): STAT5A, PPM1B, CASP3, MAP3K2, CDKN1A, INO80C, POLE2, MET, SOCS4, CYLD, STAM, RELA, CCND1, GAPDH, MSH6, NFKB2, MCM4, MCM2, STAT3, MSH2, STK4, MCM5, MCM7, NF1, RUVBL1, NFKB1, CDC42, RIPK1, MCM3, IL7R, EGFR, CHD4, TRAF6, PAK2, PMS2, MTOR, JAK3, POLD1, TRAF2, MAP3K7, GSK3B, PTEN, TRRAP, MLH1, MCM6, CASP8, FGFR3, NRAS, POLE, MCRS1, JAK1, ITGB1, MBD3, CDK6, IL6R, JAK2, RIPK3, SOCS5

Column: ADVS-12-e15943-s001.xlsx-Supporting_Information_Data_2-Supporting_Information_Data_2_Differentially_expressed_genes
Genes (2182): GCHFR, CGN, FLRT1, PRR22, THSD1, SLC12A2, MUC1, ZBTB32, HDGFL2, ACSM4, AFF4, ZDHHC17, CCAR1, LXN, CRIPT, BACH1, PLCH2, ZNF185, ADARB2, PIF1, TSHZ2, HSD17B7, MYO16, CENPO, BTBD18, HSPA4L, SEPTIN1, GOLGA4, PRAG1, DCAF17, TMEM50A, IL17RB, RAB3A, ZNF24, GLIPR2, CCL22, CATSPER1, DOCK3, ADM, H2AC12, ZNF281, CMTM2, H2AC17, CA11, H4C12, PTGR1, KRT14, TERT, SYNE4, LMO1, MYO1B, SLC22A23, RIMS3, SLC5A3, ZNF483, TFPT, RASSF10, STAG2, SYT1, NECTIN3, NBEAL1, GOLGB1, PREPL, NDC1, PLAC8, USP46, ARFGEF1, ALX4, DHX40, ZNF672, SLX9, CLIP1, MYO6, KCTD17, H2AC4, SCOC, GNAI3, SFT2D1, SNTB1, ABL2, USP38, CDC27, AHI1, ZC3H13, SMIM14, TAX1BP1, MXD3, SENP7, HEATR4, BCAS2, STBD1, TBC1D15, CERS6, TGFB2, MYO1F, MAP9, UQCC3, ZNF300, HSPA8, ODF2L, COX7A1, PIK3C3, H2BC6, GHR, HELZ, PTK2B, TDRP, SAPCD2, ADGRL1, ZFC3H1, MINDY2, SSX2IP, H2AC20, GAPDHS, SCEL, DNAJC2, RNF166, PLEKHH1, CEP70, DAGLA, MESP1, SOAT1, ELOVL7, TBC1D9, CIMIP2B, TRIM47, CRIM1, MAPK6, NABP1, ACKR5, SLC4A7, ZNF678, SLC6A14, ZCCHC10, CUL2, NUDT16L1, CYBRD1, FOXN2, ALPP, POT1, RABGGTB, FAM181B, AKAP12, ERCC6, CDHR2, AGPS, ZFAND6, ABLIM3, PRRG1, SNORC, UBXN2B, JMJD1C, RLIM, IFI44, MDH1, MAPK11, PCP2, BTBD2, CFAP251, N4BP2L2, LCP1, SFTPB, IPPK, ATP1B1, ACTR3C, ATF2, COPB1, ZMYM4, MIER1, INTS7, DBT, ZNF143, TSPAN5, BHLHE40, SEC24D, NT5E, ZNF469, YPEL5, SLC19A1, TVP23A, EYA3, MGAT5, H2AC13, ACBD3, NRBF2, NUP210, CSGALNACT2, IL24, EVL, MICAL2, BAIAP3, RFC1, PLEKHJ1, PSMA5, H3C7, EPM2A, PIGA, TEDC1, CORO2B, PRKACB, UAP1, AKAP10, H3C13, MYEF2, CMTR2, TTC38, SUGCT, RBBP4, SIRPA, REC114, DEGS2, GAN, ATP2B1, CTTNBP2NL, SAMD12, COL17A1, SEMA3A, OSTM1, SLK, TRIP12, SERINC5, ZSCAN20, VAX2, BCAN, C7orf25, POLRMT, MIA2, GNAI1, CD164, RAB1A, CEACAM1, WDR19, CHDH, FAM177A1, C9orf40, AMD1, SLC35G6, LIG4, SACM1L, RECQL4, FZD10, SP7, P4HA1, FIG4, ZBTB6, KIF3A, IRX5, MAL2, PRPF18, LMBRD1, DDIAS, CCNT2, IMPA2, ABHD18, PPP1R1B, CMPK1, TNS2, IRX3, KYNU, ETFB, ANGPT4, CARNS1, SH3YL1, TYRO3, SAR1B, YOD1, MLF1, RAB40C, MTM1, MMGT1, IL1A, DCLRE1A, H2BC3, TMEM109, NRIP1, ENTPD8, PLAU, EIF4E, CDH1, MBD3, LMF1, SH2B2, TONSL, SRP72, SPRR1B, FIBCD1, TWIST2, EEA1, MYSM1, SEPTIN7, GTF3C3, MXD1, FBN1, ZBED2, PTPRS, STX1A, PGLYRP1, NR4A3, SLC25A23, HAUS5, RAVER1, RAB29, ERP44, FABP5, C10orf88, SSBP4, PTPDC1, HOOK1, P4HTM, POU2AF3, LCN2, SLC47A1, TENT5B, NR4A1, RPL3L, CBR4, CRACR2B, NRARP, PCGF5, EMP2, HSP90B1, GDF6, ARHGEF28, EIF4G3, FZD8, CNTN2, TMPRSS13, CDT1, B4GALNT3, CLU, MORN1, SLC44A5, FRYL, RNASE7, DNMT3B, VIRMA, CLDN23, MZF1, LARGE1, ZNF671, PBX1, AGL, CEP55, GADD45GIP1, CRB2, APPBP2, CASP8, CLCN3, TIGAR, DCUN1D4, ACACA, KIDINS220, KRABD2, DLG1, SPTBN2, ZC3H7A, RGL3, GPD1, THBS2, PID1, ALDH1L1, MAML2, SERPINB8, ELOVL4, SNAP47, SYT16, LRRC8B, S100A14, NTSR1, PDGFC, ATF5, PLEKHA5, ASMTL, PDS5B, ASNSD1, ADAM11, VPS50, EHF, F13A1, BTBD10, SAP30L, NAA15, CCDC186, LRBA, SAP30, PANK3, NCKAP1, RAB30, GPCPD1, PPIL4, NRL, INSL4, TPRN, DDX18, TJP3, LARGE2, EXOC6B, ATP6V0A2, DNAJB7, SOS2, EPB41, ROCK1, KCNH3, CHUK, GTF2B, B3GNT5, ELMOD2, PLCB1, EPG5, ZFP69B, RAB38, AKAP9, LRRC24, AVIL, ABTB2, RNF6, ID3, OR13H1, CETP, ABHD11, CHADL, H2AC15, EPB41L4B, SLC1A4, STYK1, PDZD8, SH3BGRL, INPP4B, TMEM41B, TMED5, NSUN5, TSPAN31, ZNF276, CLGN, ZNF585B, FBXL4, DCST1, GRIP1, ZBTB25, ZNF714, TAB3, SGMS2, SLC22A15, CCDC107, DLGAP5, MZT1, KIF21B, VAMP3, ZNF800, SPDYE21, MAP2, SEC62, RBM18, RC3H2, SLC16A1, ZNF785, TMEM243, REM2, PTPN12, YTHDC2, CALCOCO2, LAS1L, API5, ZNF789, MPHOSPH8, FOXH1, CRELD2, HEATR5B, PRKAA2, PI4K2B, ZDBF2, NHS, ZNF692, THEM6, VIPR2, MKNK1, RABGAP1, HR, NFAT5, GP1BA, EDN2, JPH4, KIF18A, NMD3, NAPG, STAM, YWHAE, HAUS7, RANBP6, SLC6A11, CD200R1, SHISAL1, CDC42BPA, TUT4, ZCCHC7, FNBP1L, PPAN, TAF13, WDR36, SH3PXD2A, ALDOC, KCNE2, TRIM37, IGFBP2, LHX4, H4C13, ADM5, RHOB, TYW3, S100P, MED23, SNRNP70, IPO11, CEMIP2, ARHGAP24, CLASRP, LAMP3, IMPA1, DUSP28, SEC63, ANOS1, EDA, RGS3, ACAP2, RCBTB1, SLC7A10, RAD23A, VBP1, RASAL2, ARL5B, GPR27, CASP7, MBLAC1, PPP1R12A, METTL27, GOLT1B, THOC2, ADAMTS1, CCDC71L, MCM4, ITGB6, GARIN1A, SCAMP1, RB1, RTTN, PTAR1, GLI4, LZIC, FOXJ1, DAPK1, HAUS8, ODC1, H3C12, H4C4, SMC2, TRMT1, TNFSF8, TXNRD2, CALHM2, VPS4A, ZNF268, PIKFYVE, CMKLR2, ABCA5, TENT2, BABAM2, ITFG2, TRIM33, BNIPL, UHRF1, IDH1, ZZZ3, KAT14, NRXN2, NHLRC2, KIF14, SFRP1, ACSL4, DOCK7, GDF9, BOP1, NIBAN1, FPGT, CCDC88A, KLF13, EXPH5, H2AC11, ENO2, MCM2, NTN3, GGT1, IQCE, IL10RB, HECTD1, RPS17, RPS6KA5, USP25, ETV4, RHOV, SMARCAD1, ZNF765, PATJ, CERT1, LRP3, H2BC10, AKAP11, TAF12, SH3BGRL3, MOB1B, NBR1, KIF5B, TVP23B, TAF1B, SAMD1, ANKRD9, TRIM41, CEP76, CDS1, BROX, FUCA1, MORN3, SLC25A36, XRN1, CFAP74, RFFL, MAPKAP1, ANLN, NMNAT1, ZYG11B, DYRK3, IRX1, BEGAIN, TMEM106B, GOLPH3L, MED13, PRR7, RPRD1A, SNX10, PYGO1, PDE6A, LRCH1, GAL, USP19, ITCH, ABRAXAS2, LFNG, BOD1L1, ATG5, PARN, YWHAG, TMEM143, LURAP1L, PLS3, CLASP1, LYPD6, SYT12, USP27X, NRIP2, RNF128, CAMSAP2, ZBTB46, PRKAB2, ADAM9, TMEM125, UFM1, C1orf116, CTH, KCNH6, EPHA1, ST6GAL1, PRR14L, MOSPD1, SECISBP2L, TET2, DMXL1, TRIM5, MOB1A, CAND2, DCAF6, ESPL1, CTR9, DHX58, CCDC90B, TBC1D19, SH3GLB1, FOLR1, KLHL8, SPHK2, PROX2, NEDD4, ANKRD16, TMEM40, AOX1, TRAM1, ZNF510, FIBIN, CYLD, ACP1, EDRF1, HIPK1, ARL10, LDAF1, KBTBD4, MYBL2, KREMEN2, WDR62, TBL1XR1, NRP1, TMEM35B, TMEM245, KLHL9, PROS1, ASPNAT, GRIP2, DTX4, BLTP1, BICDL1, E2F8, LOXL3, GPHRA, SLC3A1, SGCE, TULP1, CDC25B, LTBP3, GNB1L, UCHL3, ALG1, ECHDC3, NRAS, CHRM4, HPS5, EPS15, GPR87, PPIP5K2, C11orf71, SCFD1, SEMA6B, HSPA12A, PCDH12, SLC38A9, TTLL7, RTL9, ABHD17A, NRSN2, NGF, WDR75, TNFRSF25, ARFIP1, PHRF1, KANK3, POLK, MAFB, ZMYM6, H3C10, NUDT6, ADAMTS6, GTPBP10, ATP8B3, MTARC1, RAB18, SLC9A3, RAB3B, F2RL3, DGKE, SCNN1A, DOCK8, AP4M1, MLYCD, STAMBP, ALPK1, NR1D2, ST6GALNAC5, PKMYT1, H2AC6, BMP2, MEGF9, MCM3, LRRC61, EPB41L5, KCNJ15, CYP1A1, GAS7, SDCBP, FHL1, LYSMD3, PCSK7, DOCK9, BMAL2, CLDND1, MLXIPL, ACSL5, HLA-B, TIFA, NFE2L2, H2BC12L, H2AC16, DGKA, GSAP, MET, TMEM106A, CSKMT, KIF13A, SAMD8, MPPE1, MAZ, CCDC187, USP34, ZNF154, KYAT3, HLTF, WIPF3, ZMYM1, CDHR5, CREBRF, CLCA2, EHBP1, SERPINB4, LCOR, ZNF704, HSPB7, TRIM67, SHF, TGFB1I1, IQGAP1, CLIP4, CHD9, DDX6, BUD23, SEPTIN10, FGFR3, ZBTB47, DEPDC1, FCGRT, GDAP1L1, KPNA6, MAP3K5, SMOX, ATF6, LTN1, CRY1, UBALD1, CADPS2, SPPL2B, DSC3, C4orf33, CD200R1L, NMB, DPP6, ADGRG6, BCAT1, GARIN5A, IL7R, NOL11, ARL4C, UFL1, FBXL3, ATP5PB, ADCY1, WNT6, NR1H3, NDFIP2, GTF2F2, CD274, TRAM2, SGTB, CACNA1D, ZC4H2, USO1, LRRC14, TMEM177, PRRX2, LAMA3, TWSG1, GALNT3, SUV39H2, ZNF468, RAB3GAP1, SPSB1, ICE2, UBA3, H2BC4, MAPK8IP1, ZNF33B, SGCB, C1QTNF8, FASTKD3, UFSP2, H2BC7, ZNF354C, CARD11, ASCC3, NGFR, PCSK1N, F3, ZNF12, GIN1, LPCAT2, TACC1, SBNO1, PLEKHG4B, FAM222A, EIF2A, MPEG1, ASB1, MAP4K5, AFTPH, EXOSC4, ASB16, CCDC43, PEPD, DUSP9, ARL8B, ARHGAP10, SNX4, STT3B, MTF2, AK4, HGH1, HOXC6, MTMR6, COMMD1, ZNF219, H2AC25, ZC3H12C, EXO5, RAP1GDS1, TXNIP, SLC35A3, STARD4, DCPH1, NKX6-2, ZIK1, TBX1, GRHL1, MACF1, CAMK2D, TNFRSF21, H3C4, PDE4D, ANKMY2, IRX2, ITGB5, DNAJC17, USP32, NUCB2, SKIC3, NR6A1, CDC50A, EDEM3, SLC30A6, RBBP8, LATS2, IL17RD, CA2, MELTF, DNMT1, CRYBG1, HOXA11, FBXL16, LRRC8D, SLCO4A1, DESI2, MATK, TM9SF3, LRP5, RGS2, MAP3K2, EIF3A, C21orf58, MAN2A1, ACOT4, SAMD15, SLC25A24, KATNAL1, ZC3H15, PLA2G6, POLR1F, SETD7, PUS7L, SERPINB7, PMEPA1, H4C9, IL1RAP, VEZT, ZMAT3, PDIK1L, TRPM7, ZFTRAF1, CCN5, SMO, AP3B2, TXNRD1, BRWD3, TM7SF2, OTUD4, TGFBR3L, SCN8A, USP15, SLC27A2, ADGRF1, ELAPOR2, KCNA7, SIKE1, RASA3, RSAD2, SREBF1, ZNF724, SPCS3, OSTC, MFAP3L, MDM2, PLRG1, POC1B-GALNT4, HERC3, ACP5, APC2, GNAT2, ZNF195, MMP16, C2CD4D, RNF144B, HOXA10, JAK3, NOP16, CEBPA, CEMIP, MARCHF4, ZNF558, ETV5, SYCP3, NRN1, DARS1, TUBGCP2, ADAM10, NUP58, LRIG2, FERRY3, TSLIG1, SCIMP, IL18R1, CENPM, IRF2BP1, TM2D1, IGFBP4, UBE2D3, TES, MOCS1, NUP85, TMTC3, DST, ABCA1, FXR1, CTNNBIP1, MIGA1, SRPK3, DOT1L, ZRANB2, CNPY4, GNL2, ZFP1, INSR, SHROOM2, CD47, ZFP91, INO80D, MLST8, RBP5, RNMT, BBS10, ZNF518B, RRS1, XRCC3, TBX10, SETSIP, CAMK1, RNF20, CCPG1, BOC, TSSK6, SLC16A10, RIMS2, TRAPPC8, CCSER2, FAM171B, MCF2, CETN2, TMEM8B, ATG2B, KLF11, PNPLA8, TRMT10C, SELENOF, TMEM140, HBEGF, ERGIC2, ZNF821, YPEL4, ITGB1, CD2AP, AGO3, VPS4B, PRPF40A, OBSCN, PI3, NR2F1, ADD3, CHAF1A, RNF157, MUC5AC, REL, LGALS1, TMEM167A, HOXC11, TEKTIP1, LRP4, GPBP1L1, UBE2W, TP73, PPP1CB, SLC43A1, CGB7, SPNS2, SLC12A6, FRMD6, NDRG4, SLC1A3, TMEM80, TMEM253, OVOL3, INSYN2B, NNMT, USP12, RIGI, MICOS10, MAP3K7, SERPINB13, CHRNG, CAPZA1, RELCH, SLC12A7, SALL2, CBX5, MEAK7, ARHGAP21, MTERF1, SCYL2, STAM2, CDC42, MEX3B, PAQR4, TMEM167B, HDAC9, IFNL1, MSMO1, LMAN1, IFI35, CHMP2B, TGFBR1, ZNF181, DDX3X, LPIN2, ABCE1, DEPTOR, PKD2, BRCA2, TRIM52, LEPROT, LEPR, DNAJB4, METRN, CTBS, NEUROD2, GPR146, RAG1, DNAJC6, SOX6, DENND2C, FAT1, TRIP4, WASHC4, DHRS3, INHBC, DYNC1I2, WIPF1, NXT2, PAFAH2, LAMC2, YME1L1, HCFC1, TEAD1, PIGH, UTRN, FGD3, LARP4, TMEM184A, ZSCAN31, COPB2, HIBADH, YWHAZ, NCF2, WDFY3, STAB2, KATNB1, H1-1, CCDC171, SEMA3C, NIPAL1, CREB3L4, RNASET2, STAB1, RAB22A, GNB3, FYN, NIPSNAP3A, RBMS1, GUCY2C, AP3B1, STRA6, RNF212B, GSG1, KCNMB4, SNX24, ARSD, ZBED5, CHM, ZNF132, PTPN14, DNASE1, SMARCA5, COPA, ACSL3, H2BC17, MNX1, HELB, PKD1L3, L3HYPDH, S100A2, ZNF746, ABHD4, SLC26A1, CADM4, HDAC4, NCOR2, C1GALT1, NKPD1, SCARA3, GPBP1, ANKIB1, FIGNL1, MAP1LC3B, PECAM1, MALT1, SH3RF1, SLAMF7, MAP4K3, H3C1, CANX, ANK1, STON2, ZNF595, PTPN13, ZCCHC17, DSPP, LAMA1, DERL2, CEND1, CAV1, PLD1, DHRS2, RNF103, PNMA8A, FADS3, PRICKLE4, SGO1, MAGT1, RASSF9, UGP2, SLC7A2, SLC31A1, MIB1, USP53, FLVCR2, CCN1, PKN2, ZBTB43, RABL2A, BEX4, SPOPL, ZNF446, RIMS4, SACS, GXYLT1, FERMT3, SYP, SEL1L, H2BC12, TMT1A, UTP11, BTBD8, DDX39A, MST1, H2BC11, SINHCAF, TIPE3, CNTRL, TEDC2, TRMT13, MTURN, E2F6, TRIQK, RSBN1, GRAMD2A, GPER1, RPAIN, RAB3D, ITSN2, MLKL, TTLL12, HDAC8, WDR44, MPZL3, NAV1, APOL6, YES1, ASXL2, PPP2R5B, ID1, ZNF146, TTLL9, WTIP, SSR1, RRAS, SKA2, ERCC1, GCLM, RTCA, TAOK1, RBMXL1, ANXA3, APOOL, CBX2, SACK1C, HBS1L, ASPN, CTSS, TNFSF15, ZNF37A, ANXA2R, GBP3, GFPT1, PASK, MPV17L, PLAAT3, DNAJC18, NME7, IP6K3, APOM, SLC9A1, SLFN5, TMEM255B, TLE2, PLA2G12A, P2RX2, LAT2, NT5M, HMMR, INHBA, H3C2, AREG, THRSP, VPS35, WAPL, CPLX1, ING1, MAST1, CCDC163, SMOC1, TRIM22, FKBP14, MKLN1, EPHB6, CA9, SMIM29, CRIP1, DNAAF8, RTN4RL1, OAS3, PALM2AKAP2, RPS6KA3, WDR11, OSBPL9, SGSH, AEBP1, ERAP2, RAPH1, TBC1D23, USP33, TLR3, COMMD8, IL6R, OPA1, PROC, USP47, SLFN11, FNDC3A, DOK7, ODAD3, C1orf53, ARAP2, TM9SF2, PDE10A, HCFC2, PPAT, MBNL3, BMP7, REC8, DNPH1, ULBP2, IBTK, RLIG1, IDH2, GPT, BRICD5, HILPDA, KLF15, USP9X, ALG10B, B9D2, SEL1L3, TMOD2, CMTM6, ROBO1, MAP3K12, ZC3H3, CWC22, ACTR10, TJP1, ZC3H11A, PGP, PIK3R2, MORC3, USE1, TSPAN1, KLHL29, FBN2, UBA6, TP53I11, TXNDC8, NARS1, USP24, FZD6, SLC33A1, NMNAT2, NSF, WBP4, SLC38A2, IL27RA, PTP4A2, RRAGC, FAM114A1, MEIS3, NFKBIA, MFSD2A, STX7, POU2F1, SELENOI, DNTTIP2, TMPRSS9, DENND1C, H4C1, TRNP1, LTBP2, LIN7C, VASH1, HSFX4, ACOT2, ROR1, PHKB, LIPG, TNKS2, PTPN4, PUM2, ABCD3, DNM1, TRIP11, CSDE1, DDX21, MCIDAS, CNOT7, H1-5, VPS13D, KRT5, NID2, AIDA, REPIN1, ABCC2, KDM4B, PPARGC1A, EBP, SLC2A3, IL6, SAMD9L, ARHGAP5, FBXO28, MYL9, HID1, FRS2, LPAR1, TPMT, AUTS2, DNAJC3, KIF26A, RB1CC1, DHX57, IPO7, ZMYND15, RSF1, BRSK2, CD74, ITGA6, H3C11, THUMPD2, MAGED1, AGR2, ATP10D, LAPTM4A, EPRS1, H2BC5, TSSK4, SLC66A1, TLE3, COL18A1, GNG12, ZFAND1, SERPINB2, SKIDA1, SRBD1, GADD45B, MCM7, ZCCHC3, CRACD, CCDC157, SLAIN1, PTGS2, DYNC2I1, RAB2A, DPYD, AATF, ZFYVE9, SRMS, TRPV3, PTBP3, LYST, MAN1A2, TSR2, GLS2, SUCO, JADE2, SF3A2, EEFSEC, CLDN12, CAPN15, SLC33A2, TSNARE1, LRRC40, FRMD4B, RASSF6, SYT17, POP7, XPO4, MMAB, ERCC6L2, KCTD15, OPTN, SCAND1, SETX, PTPRH, JAK1, SEMA5A, SPPL2A, ARHGAP45, MPDZ, PDCD10, PPM1B, CPA3, FRRS1, MFN1, H2AX, CARMIL2, MFSD12, SEPTIN4, H1-10, PCSK6, G3BP2, OR10AD1, NYAP1, NLGN2, PPIL6, FBLN1, C6orf120, LNPK, SLC35G2, OSBPL8, PHF6, UGCG, MFAP3, CLIC4, PPP1R10, ITGAV, HEG1, MANBA, MAP1B, PIGK, BEAN1, CUEDC1, TSPAN33, COQ5, STK26, SHOC2, LAMB3, PIP4K2A, HSFX3, ANTXR2, PIPOX, ARMCX2, H1-4, BIRC6, ACADM, MACC1, HCAR2, RTRAF, SOS1, ERICH2, FAM135A, PTGES, WDFY1, RIC3, ARL15, ANKRD50, RGS8, TWF1, MICU2, VWA5B2, CISD2, DSC2, SLC49A4, SCX, TTC39B, ZNF7, AKAP5, SRGN, DR1, H2BC26, HSDL1, H2BC14, JKAMP, FAXDC2, ARSI, PMAIP1, MAOA, RGS10, ITGA11, PEAK3, DGKH, PKN1, ZNF226, ACACB, BLOC1S2, GJD3, RASD1, NTHL1, MAPK4, ZWILCH, USP43, IGFBP6, TRIM27, LBHD1, KLF7, ATXN1, BRD10, RPS26, ARHGAP42, ARL5A, MBNL2, ATOSB, RPL22L1, REEP6, LIAT1, ZNF189, HYAL1, ANAPC13, IFT140, CISD3, RPS6KC1, TRIM16, PTGDR2, SYNGR1, TRIM62, PER3, OMD, PITPNM2, ADRB2, H4C6, THRA, ACTR2, NUDT8, DNAJC10, GPAM, PEX3, SERPINB5, GCLC, NPAS2, NR4A2, ESR1, H3C3, GPX8, SSH2, TMCC3, FN1, EFNA1, DOCK4, PEX39, PLA2G4A, CEP350, LRFN4, YIPF1, NPAT, GNA13, ZNF696, ZNHIT6, DDN, DDX60L, TCEA1, AFF1, MUC5B, PDIA6, ZNF449, DNAJB9, RAD9A, MSL3, FBXL22, H2BC8, TMIE, TRIM7, NLRP1, UHMK1, CBR3, EOMES, CCDC88C, B3GALNT1, HP1BP3, TTBK2, H2BC15, ATL3, NOC3L, SLC35F5, VEGFC, B3GLCT, PCDH7, ATG4C, ARSB, GLCE, TMEM179B, SPRYD4, TADA1, TXNDC9, GPR180, FURIN, KIF17, ETS1, TCP11L1, DDX1, REPS2, KLHL27, BCAM, VSIR, TTC3, JUNB, ZFP90, ZNF334, PITX1, KCTD4, LRIF1, CMTM8, VPS13C, PLEKHA1, RND1, ANGPTL4, MYLK4, ZNF44, TMOD3, HMG20B, CAMSAP3, STX3, TMX3, H2BC13, ZMPSTE24, SLC25A1, SALL4, SGK1, IFFO2, EVI5, CDK6, ECM2, BTF3L4, PPP4R3B, SCAMP3, ZNF644, ETAA1, PNRC2, PELI1, ZNF324, WNT7A, RBPJ, RASL10B, TCF7, TCEA2, FZD4, AKIRIN1, LIMA1, DPYSL4, MRPS25, SCN9A, CAV2, IL20RB, RAB20, PSME4, HOXC13, IL6ST, COG3, CTNNAL1, IFI16, HS3ST1, CCDC85B, DNAJB14, F12, MED18, RALA, AGPAT1, SHTN1, SEC61B, DRAM2, DLX5, CAMK2N2, H2AC21, ARFGAP3, C6orf62, E2F7, SUSD2, DAAM1, CPA4, MCMDC2, ZBTB41, ACOT1, THAP5, ZMYM2, SLC9A5, PTPRR, TKT, C1orf52, HARBI1, PCSK9, MACO1, TRPV6, H1-2, BAZ2B, TMEM178B, ATG12, ZNF326, OLR1, JAM3, DSG2, ULK2, SPIRE1, GRK6, TUFT1, RPE, TNPO1, RNF11, E2F2, TRPC7, TUG1, METTL8, AAK1, ALG6, JAK2, IFIT2, ANKRD13C, OGN, KHDRBS3, H2AJ, SLIT2, SMURF2, RFC2, CCBE1, SLC35F6, PJA2, HPCAL1, SFT2D2, SCRIB, ATP2B4, APC, JUND, PTPRN, KPTN, TNC, DNAAF3, PFN2, TMEM263, PXDN, GFUS, DND1, OXTR, KCNH2, HSPA5, ZNF433, ISYNA1, KIAA0232, TGM2, H3C8, INF2, H2AC14, RRM2B, IFT22, NGEF, TIGD2, AFAP1L2, C19orf67, CLIP3, PEG10, CNPY1, ACTR3, CLDN4, FOS, STPG1, FLI1, DUSP4, NEDD1, CHKA, PRICKLE1, ACTL10, SERHL2, H2BC9, GJA3, GRK3, ERN2, OBI1, WDR47, KLF3, LRRC45, FAS, THNSL1, PTAFR, RANBP2, HCAR1, SSR3, RIF1, LIPM, TFAM, MMP1, MT1X, EREG, DYNC2H1, IMPACT, ZBTB37, LIPA, CIDEB, KSR1, MTX3, HPCAL4, FKTN, SH2D5, EPB41L4A, SORBS2, GHRL, HS2ST1, CRTC1, MBOAT2, KCNK6, FZD3, ADGRF4, TRIML2, RAB14, SMCHD1, PUDP, ATAD1, INCA1, TRAK2, CHRNA3, ZDHHC20, TEX52, STKLD1, CHRDL2, SNAP23, IL1B, KLHL35, B3GALT9, CLTC, MATR3, ANXA1, SLITRK6, STX12, GLDC, SERINC4, HYPK, SP8, PPP1R16A, KTN1, UPP1, ABHD16B, MAB21L4, RCAN1, ZNF579, PRKCE, C3orf49, TBC1D8B, ENO3, H2BC18, NTF4, EVA1C, INIP, ODAD1, KRABD4, ZNF511, CNOT6L, ITGA2, ZNF48, NNAT, RPAP2, GGT6, TLL2, TMEM229B, NAP1L4, CDC42EP3, ZNF638, SCRN3, CNTN1, ADAD2, PTPRU, SHOC1, PSMC6, ANAPC4, PIK3C2A, POPDC3, PRKCA, PHTF2, CSRP2, OSBPL10, ZHX1, CFL2, KITLG, RAP1A, THOP1, H2AC8, RND3, LNPEP, UBE2S, TPP2, CHST15, SERINC1, GMFB, VPS9D1, GNG3, METTL14, TAB2, SLC39A3, SLC7A11, FER, WNT9A, FBLIM1, ARHGEF39, ALMS1, PCDH15, RBBP8NL, ABCC4, SACK1B, U2SURP, E2F1, ERBIN, NMNAT3, ZNF653, FGFBP3, ITGA1, KLHL2, RMDN3, ARHGAP29, INHBB, ALDH3B2, H2BC21, HNF1A, TOX2, FBRSL1, POC1A, DSTYK, BLZF1, GPD2, PODXL2, SSTR2, ABCA3, KRIT1, NETO2, EGFR, RMND5B, SEMA4C, ZNF559, NCF1, TIMM17A, GTF2IRD2, KIAA1614, COG6, CDC45, TFEB, ADRA1D, ADAMTS7, NCEH1, WDR93, TMEM69, PLA2G4E, SLC44A1, RPUSD1, HEATR5A, ATP8B4, S100PBP, YIPF4, FRS3, ABITRAM, ANO6, ZNF564, ZNF777, SYNE1, SMARCB1, AGTPBP1, COL8A1, OSGIN1, PGAP1, BCL10, CROT, MOSPD2, EXOC5, WDR88, ARHGAP18, FAM20C, NAV3, SLFN13, LRRC8C, PPFIBP2, TMEM87B, IL20RA, DSG3, HSPA13, FGD4, AP4E1, RAD51C, ACBD4, RYR2, RALB, NFIA, TRAPPC13, SLC27A5, DENND2D, PRDX3, SCUBE3, UBXN4, H1-3, RAPGEF6, FGD6, PDE9A, MAP2K4, TMEM190, KIF1B, DAPP1, PPP6C, THUMPD1, FA2H, SYT8, COBLL1, FKBP15, SLC39A14, LAMTOR3, BEND3, LRFN1
